Gene lists read by software from the paper's tables and supplementary files (Rummagene). Names were converted to human gene symbols, whatever the organism studied; row order is not kept.

Genes (1086): WAS, KCNJ10, MAPK10, UBD, TNFRSF25, TRIB3, BDH2, KIF19, ADAM8, PROZ, RNF186, PLA2G2D, MDGA1, IL17A, B3GALT5, ARHGAP30, IGLON5, PRUNE2, MAP3K1, KCNA3, KLRB1, NKG7, HPGDS, PHOSPHO1, NCF2, SLC40A1, OR2K2, CLEC4D, NOXA1, C3AR1, GPR179, MZB1, CTSW, DHCR24, CARD10, ATCAY, GBGT1, FXYD3, GRAMD2B, DAPK2, TPH1, PLIN1, SLC38A11, CHIT1, CLCNKA, CD3E, COX6A2, SPMIP11, RAB11FIP5, ANKRD55, SLC9B2, INPP5D, CALB2, PADI2, ST6GALNAC4, PGLYRP4, SLC22A1, SLC2A6, WNT16, CTSC, FAM178B, AGT, PGR, APOL3, PNMA8C, TMEM200B, ANO1, MREG, KLHL33, CMTM5, KLK1, CNNM1, SLC13A5, H2BC13, BOC, FGFR4, PCSK1N, GREB1L, SPN, NCALD, GZMB, ASPHD2, BATF2, FOXA3, SLC5A11, IFI44L, SAMD5, FOXP2, PIWIL2, ERN2, CIDEA, ELAPOR1, ST6GALNAC3, ARHGAP24, DPYD, BCL11B, LST1, STPG1, SERPINB11, TARM1, CX3CR1, CLEC9A, ZNF711, STXBP1, RGS8, SLC35F1, PTGFR, GULP1, PCDHGA8, TMEM213, MS4A8, ITK, KPNA2, PTPRC, C1QA, LAIR1, SIRPB1, CPD, CD300E, PSMB10, KRT17, HR, SLC27A1, TASL, CD79B, HMX2, PLBD1, NLRC4, ITGB2, ADAMTSL1, H2AC4, GFAP, PDE1B, MMP7, SERPINB5, VWA3B, BATF, TGM2, MYO3A, KCNQ4, CD300LB, RASL11A, GFI1, GPR65, THRSP, GAL3ST4, SLC12A8, ADGRG6, CD86, TRPV2, CCK, RBPJ, EFNB3, CCR5, NOD1, PCED1B, CREB3L4, TMEM273, KCNB1, MEGF6, ZFP57, STK32A, TMEM140, CES2, HRH1, ADORA1, GALNT13, MAP3K14, CYP4F3, FOS, CST7, ADGRL2, P2RY13, FAM217B, GJC2, ACACB, SPATA22, DOK3, KCNE3, SLIT2, DLL4, PDZK1, CLEC6A, DUSP2, CYB561, ARHGDIB, AHRR, RGS10, IL2RA, ITGAL, CD44, B3GALT2, TRIM67, INSL6, AIF1, GSDMA, TACR2, SACK1C, ADCY7, CTNNA2, KCTD14, CD2, ARHGEF28, LCP2, GRAP, TNFRSF13C, SH2D2A, FLT3LG, CTRL, ADCY9, PLEK, NOXO1, PDIA2, TACR3, CD5, PPP2R2C, PFKFB4, ADAMTSL3, CYBRD1, KCNG4, SH3KBP1, C19orf38, ATP2A3, LRRC66, TMPRSS4, BTK, CKMT2, IL16, SLC13A1, CD4, CSF2RB, SCRT1, MMP28, ALPP, KCNJ16, KLHDC8A, NKX3-2, RASD1, THEMIS2, CYBB, SMIM38, FZD9, OR5V1, PLAG1, CXCR6, TNFSF4, TLR9, SASH3, KCNIP4, FCRLA, HLA-DMA, ITGB7, CCL21, S100A14, SAMHD1, SOX6, CARD9, UNC93B1, ACAP1, EVI2A, EPHB3, ARHGAP25, NPY4R, BCL6, C6orf141, KRT84, KCNN4, TIFA, BPIFB6, SERPIND1, CADM2, ASB2, ARSI, GBP6, ICAM1, MS4A14, RAPGEFL1, MYL1, KRT36, STAB1, CABCOCO1, SPIB, MORC4, NRROS, AIF1L, NTRK2, FBLN7, AQP9, SH3TC2, PARP14, SLC12A2, SPART, SLC6A15, ERICH5, SELPLG, SNX22, GPC6, POPDC2, RNPEP, GPR155, PDE2A, FCRL2, PIK3CD, RASAL1, HK3, SLAMF6, CYTIP, GPR17, DSG1, TNFSF8, CHID1, TBXAS1, PPP1R16B, CD300LF, ITGA10, TNFRSF17, KCNQ5, TMEM45A, LPO, TMPRSS7, HTR4, UNC5CL, GSDMC, PRKAR2B, AK7, OTOP2, FOLR2, ICOS, CAMKV, TBC1D4, F5, SLC1A1, DCUN1D4, FFAR3, RAC2, DCX, MKX, OTOP3, SPRN, GPR33, IL10RA, CD22, C3, TUB, SLA2, CLDN15, DPP10, LPL, CD177, SP110, SLAMF7, TPD52L1, TINAG, RUNX3, CD200R1L, XCR1, SLC25A45, ITGB5, CD8B, NFATC2, PPFIA4, CD7, RHOV, ST8SIA6, LY9, MS4A7, ATP2C2, HAPLN1, CYP27A1, IL12B, TMT1A, KCNC1, MSR1, SNAI3, GDF3, GRM7, GUCA2B, STEAP3, FGF3, TNFSF13, GPR34, CDC42EP1, KLRG1, MEF2C, GPR35, BHLHA15, PODNL1, PLIN4, S100A4, RAMP1, ZNF385B, MYO1G, LY86, DEF6, CCND1, KLRC4, ENPP1, ARHGAP9, TNF, GIMAP7, FOXC1, CACNA2D4, RHOF, IFI27L2, GRIP2, PKLR, PLAAT5, IDO1, RERG, IL17C, SERPINA3, HTR7, HOXC9, WFIKKN2, IQGAP3, CLDN14, IL18, TMEM26, SPEF1, CPNE8, LRRN3, CCR2, IL27RA, FYB1, FAM89A, MAS1, HLA-DOB, REP15, IPCEF1, MITF, TFEC, UGT1A6, IL1B, CCL8, CD72, GFRA1, MYL4, SGIP1, ABI3BP, ZSCAN2, PSMB9, ITGB8, SULF2, JOSD2, PALMD, GPR15, MN1, NFKBIE, ADCYAP1R1, WARS1, SLC25A31, APOL6, SLC17A4, CCDC88B, GPRASP2, OXTR, C2, ANO7, CD27, LRRC55, SOSTDC1, PRELP, DNASE1L3, COL11A2, THEMIS, TYROBP, TMEM255B, RIPPLY1, IRAG1, CLPS, AMZ1, RHOQ, KY, EPPK1, MAP3K21, PKIA, GIMAP4, NOS2, SPI1, OSR2, CD74, PLA2G4A, KRT25, RHBDL3, SLC5A8, MS4A4A, MYO1F, AQP1, NAGPA, ISOC2, LGALS2, COMP, SCAND3, MSANTD1, RASAL3, MPDZ, DOCK2, CDC25B, PLB1, SERPINB8, HMCN2, CCL22, CSF2RA, TNFSF10, HTRA1, ASXL3, SPIC, HLA-DQB1, TSPAN8, POU2F2, RAB3IL1, KCNIP1, ZC3H12A, DUSP8, NPY2R, GNA14, FCER1G, MMD2, GZMK, ADGRE1, CAPNS2, SIGLEC15, POPDC1, HMCN1, GUCY1A1, SHF, STAT1, SMIM33, SH2D6, CHI3L1, FXYD7, NREP, MARCHF4, AGR2, RHOH, FERMT1, PHYHD1, LGALS12, SLC38A4, CHDH, TREML4, HTR3B, CADM3, CENPM, JPH4, SEC11C, TMEM151B, SPNS3, INSYN1, ZBP1, PLTP, NCF4, ACHE, IL18BP, FAR2, GNA15, ZCWPW1, CSF3R, TMEM116, HYAL1, RESP18, FBP1, RAB3D, SAMD12, MYBPC2, CXCR4, CHRM1, SOAT2, KIAA0040, ELFN2, CD274, ASPRV1, GJB1, LMO7, ELFN1, CYTH4, TMTC2, HTR3A, CD6, RFLNA, ITGA2, CD37, ATOH8, KIF6, ITGA4, SLC2A10, SDR16C5, PIK3R6, AGMO, CD300A, RINL, CRTAM, LUM, PDE1C, FZD2, EVI2B, CIMAP1C, RIT2, CXCL10, ACOX2, GNGT2, HEBP1, P2RY10, MARCHF10, GRHL3, GPD1, PPIP5K1, TMEM117, PLXNC1, TEAD4, SLC5A9, MEOX1, TNFSF13B, GPR174, PGLYRP2, FAM78A, TRIM46, TNFSF15, TRIM5, TXNDC5, SCN2B, CCL19, GNAT2, TRIP6, CYP2J2, TNFRSF4, TIMD4, CIITA, KIF5A, NLRP1, HSPA12A, MCOLN2, PDCD1LG2, C4BPA, COCH, CLEC4C, BARX2, VPREB3, GABRG3, ALPK1, SCGN, PRF1, NR4A3, TANC2, CD96, COLGALT2, DISC1, TIFAB, ABI3, MT4, TMPRSS5, GPR137B, CLU, LYRM7, ST3GAL4, SEMA3E, TNFRSF14, CLEC5A, FGL2, TREML2, ZMYND15, EVA1A, RASSF4, PSME2, IL18R1, RUNX1T1, CXCL9, TNS4, CD48, GBP2, STAT2, WDR72, TMSB4X, FCGR2C, SLC16A2, XCL2, DCSTAMP, IRGM, ATOH1, ARHGAP4, PHF11, CAMTA1, ZMAT1, KLRD1, CD52, RASSF5, ONECUT2, SETBP1, SULF1, DACH2, PIR, FAM234B, PCK1, POU2AF1, CASS4, GARIN3, IL36A, CD3G, CLDN2, PVRIG, KMO, H4C14, TNFRSF13B, PPP1R3D, SLC9D1, SALL4, CAPN3, OSBPL6, KCTD12, SUSD3, PSMB8, FLRT3, TRIM34, CTSS, PDZRN4, NOXRED1, CREG2, CD79A, DAPK1, TIPE2, SCML4, CD300C, CYTL1, UBA7, RGMA, APOBEC2, XKR4, MARCHF1, PIGR, LRRC17, AOAH, SST, MME, KLK6, EPHX3, TRIM21, C1QC, TMEM229A, PRDM16, BEGAIN, TUBB4A, FN1, P2RY6, PTPRCAP, SLURP1, CHRNA3, GATA3, RAB15, HABP2, SLC17A3, SNX10, CCNA1, ABCC8, ABCB9, TRAF1, SLC23A3, DLG2, HHATL, KLRK1, TMEM35A, TSPAN33, OXCT1, COL20A1, CMAS, IZUMO1, VILL, MYRIP, COL26A1, ANGPTL2, CHAD, TAPBPL, BIN2, SERPINA10, GPR18, CAPN8, NOD2, RSPO4, C3orf52, CYP2R1, MPEG1, MAPT, GRIN3A, TXK, SLC28A3, IL17RB, TSPAN32, NCF1, SLC17A2, KLK8, TMEM171, DKKL1, CDA, BST1, EGR2, ONECUT3, NCMAP, TAFA5, RGS17, SDSL, PCP4, SLAMF9, ZNF429, ALDH3B2, CD8A, CD84, PNMA8B, TNFRSF1B, HCLS1, MECOM, REM1, LRRC25, IRF4, LEMD1, C1R, LAX1, FUT1, NUP210L, ALB, BTNL9, PHOX2B, CHSY3, KCNN3, ARHGEF38, MYCBPAP, CKB, TNFAIP8, MGLL, LAT, NUAK2, CD3D, TRPM5, MTMR11, UBASH3B, FCRLB, DNTT, SLC7A3, HAND1, SEC16B, OGN, BCL2A1, PRSS56, KCTD21, LRRTM3, SLAMF8, TNFSF14, TMCC3, LTBP4, LCP1, LILRA6, PIK3R5, HGFAC, ERMAP, PLET1, SLFN5, GSTK1, GPR31, GIMAP1-GIMAP5, AREL1, RASGRP1, CLIC4, GCNT1, SCN3B, BCO2, HAVCR2, RAB27B, STAT4, REG1A, FGR, GRAP2, PPP1R14C, MPZL2, ST6GALNAC2, FSD1, REG1B, PYHIN1, C1S, HOXC8, IGSF6, ETS1, SLC5A1, SLC24A5, CFP, ADAMTS10, HCK, CD226, DERL3, GREM2, SCARA3, C1QB, CCR10, CAPN6, COL16A1, EDARADD, DCDC2, PIRT, ITGB6, FMNL1, HEXB, JCHAIN, IL2RB, WHRN, NFKBID, DNHD1, CSPG5, C1orf162, HSD17B14, GAP43, IL21R, ECM2, SLC14A1, GPR183, CXCR3, WNT3, LPCAT2, IL2RG, NRXN1, LAT2, GPR162, SOX9, TMEM268, IGFLR1, SMPD3, FAIM2, CCR9, CD180, DKK2, CD247, FPR3, BHLHE41, LTB, HRH3, SFMBT2, DOK7, C4orf50, LGR5, MEFV, CD69, FOXP3, CD53, CORO1A, IRF1, TRAF3IP3, FCGR1A, B3GNT6, RARRES1, PRKG2, CGREF1, R3HDML, CD101, CLDN18, KIF12, GPX2, RRAD, RAB42, SPDEF, NEGR1, APOE, CLEC12A, IVNS1ABP, MYB, CCL5, ITGAX, CDO1, ADGRG5, WDFY4, ASCL2, PSTPIP1, SLC36A2, ACOD1, ZNF239, DIPK1A, LRRC31, CA11, SEMA3B, PLSCR1, NCKAP1L, GPR68, FOXD2, PLD4, STEAP4, HVCN1, PTAFR, ANG, ANKEF1, GRK3, QPCT, KCNH8, C5AR2, CDC42EP2, TRPV4, ARL5C, SLC15A3, LAG3, MGAM, ACSM3, LMCD1, SNORC, DNAJB7, CHODL, PAMR1, LPXN, EPHB6, FAM151A, CSF1R, NR1H3, PLN, CNR2, IKZF3, PARVG, GLCCI1, SLFN11, PLAAT3, CA4, ARC, FSTL4, C1orf116, SEMA5A, TRPS1, GGCX, RASA4B, EPHX2, TGM4, FZD7, TAP2, DNAJB13, F13A1, CD28, PLCB2, NELL2, RGMB, GPRIN3, HRH2, GATA5, PCOLCE2, EBI3, PDCD1, SCIMP, CLEC2D, ADIG, PHF21B, MS4A6A, IL13RA1, P2RX7, GBP3, KCNH2, TLCD4-RWDD3, TRPV1, HAVCR1, HOXD4, FBXL22, MIA, GPR37L1, FRYL, DGKB, GPR149, CHRNB4, SLC11A1, TM4SF20, PENK, CABP4, SERPINA9, GALNT5, TPSG1, KIAA1755, CXCL16, TM4SF19, ADRB3, ARHGAP20, TREM2, DUOXA2, DNAH10, EYA2, ANXA8L1, ALDH1B1, GBP5, CBFA2T3, ARHGAP45, TULP2, SOCS1, CLEC4A, SLFN12, GNE, TRIM58, SCPEP1, IFNG, HEXA
Column: jci-135-184115-s239.xlsx-Fig_4C-1_5-fold_down-regulated_genes

Genes (1138): EFNA5, GPR4, STK39, MRAS, CLDN8, STARD5, LIPT2, SLC52A3, NAPRT, PAWR, MAP6, SH3TC2, CCDC33, GDF15, IFNGR1, MPZL3, NSF, HNF4G, NINJ2, FCAMR, MAN2B1, HSF4, SAPCD2, CDHR5, PAK6, NES, ARHGAP6, SFTA2, UAP1L1, NR3C2, RNF157, ITGA1, TTC6, CYP2D6, CALML4, DDHD1, TNFRSF14, KLHL30, GDPD2, HSH2D, MAP3K1, SPACA7, SAMD5, SHROOM1, IL1R2, MTMR11, SCN4B, ENPP1, ARHGEF39, NCEH1, LGR5, GMDS, AK8, DCTD, EXOC3L4, HCN2, RADX, KIFC3, BCL2A1, RAB40B, TM4SF1, MS4A8, RAET1E, HEXA, CHIT1, CASP14, PHF21B, SASH1, ZC3H12C, C2orf72, SPMIP11, CCN2, ATXN7L1, CEP126, SECTM1, FGF18, RUNDC3B, ANKRD1, LDHD, PDZK1, NOXO1, MPI, SMTN, CARD14, GRHL3, GUCA2B, MDFIC, SPSB4, NGEF, BCHE, BASP1, NOSTRIN, PIGR, PBX4, BHLHA15, CDIP1, GPRIN1, ADAMTS15, MAP3K14, JAG1, CFAP161, TUBG2, UPK3B, SHROOM3, KRT23, CREG1, GHRHR, AKAP5, CD2AP, SERPINE1, SP110, MUCL3, KCNU1, CPNE4, DEPTOR, CFTR, GCHFR, PPM1J, CIDEC, RASSF4, TNFSF9, TRIM27, RHOC, C16orf89, CDHR2, EDN3, SLC22A1, LHX5, LTB4R2, EFCAB5, ASNS, GJB3, C8orf58, APOL3, KLK8, PKDCC, SFRP5, DAO, IGSF9B, CLIC5, ALOX12B, TSPAN32, CHKA, PAQR6, PPP1R3C, PCK2, SLC27A3, GCNT4, TMEM117, FST, TBC1D2, CYP27A1, ACAA2, FKBP11, GGT6, PRRT1B, MYO6, SMIM5, RASSF5, ICOSLG, FAM149A, ABHD12, C19orf33, GK, ABCC3, DUOXA2, RILPL2, SLC19A2, ADGRF5, C3, HSD17B11, IL1RN, LARS2, NET1, PTK2B, AQP1, SOAT2, STRA6, CDK2AP2, TCEA3, ARHGEF3, CDO1, AFMID, SH3BP5, CLDN15, PDGFRB, MYO5B, KLK9, SAMD4A, DDAH1, SEMA4A, F5, UGT1A6, FAM107A, ITGB7, PPBP, XKR5, HKDC1, LGALS2, SCN1B, EFHD2, AMOTL2, MTCH2, ZMYND15, CCDC154, SERPINB11, MASP2, PSAPL1, PKLR, JAKMIP1, CCDC69, CFI, CERS3, KRT79, PRSS56, SLC16A1, CDX1, VASN, UGP2, SLC4A9, IGSF23, TMEM40, HGFAC, P2RX2, ENTPD3, LRRC71, MGARP, LGALS4, GATA5, CHN2, ACTA1, LZTS3, NKAIN4, CSF1R, TFF3, OSBPL7, CIB2, ESAM, PRAMEF12, NCF4, NT5C1A, MAPT, SCT, ASS1, FOXC1, ZNF34, RIN3, LHFPL6, CFAP119, CCDC80, GNE, PRKAB2, LRRN4, BAIAP2L2, UNC13D, UBASH3B, CPNE5, SLC23A3, KRTAP10-11, SYN3, PRICKLE1, GSS, LTC4S, DTX4, SLC27A6, HLCS, LGALSL, SLC5A9, DNAJB7, STON1, AIF1, IGFBP7, CPNE8, IFIT1B, PRKG2, MUC20, SLC7A7, ANO3, GDA, ABCB1, ABCC5, ADCYAP1R1, NOL4L, BICDL1, XPNPEP2, KCNN4, DSCAML1, PTPRR, ACAA1, C6orf141, DDT, IRAG1, FSTL3, ABCC8, INF2, ALDH9A1, HNF1A, OLFML3, TMEM139, ISX, KRT17, LGALS13, CA9, TMEM144, ITPRIPL1, CEACAM16, VSTM5, CFAP44, SPESP1, PRKCG, NOS3, IKBKE, MYO1D, PLET1, TMPRSS13, MYLK3, LSS, PINX1, ELF4, TIMP3, ATP12A, CYP3A5, UMOD, CTSH, PRSS27, NRTN, SEMA3B, NFIA, PPP1R14D, SOWAHB, PRKCE, MMP20, NOXA1, FOXA3, ETFBKMT, ICAM5, NUDT16, ARHGAP23, ROCK2, EID3, KREMEN2, ARRDC2, TNFRSF19, EPHA2, LRRC1, PKP2, SPINK4, MATN4, ANKRD29, CCP110, VNN1, ILDR1, DAPK2, MUC13, GUCY2C, SLC22A14, PTK6, PGP, FRMD4B, SPART, FAM89A, IL33, C2orf80, FUOM, LMAN1L, PAX2, PITPNM1, FILIP1L, ENTPD2, SDC2, CDH17, TSTD1, DEF6, PLA2G12B, TNNT1, WWC1, FKBP1B, PRR15L, RNASE4, GSDMD, SNX22, KCNE3, IRX3, GJA8, CPVL, AGBL2, GCNT3, CAMKK1, DLX3, PDE8B, L1CAM, IRGM, TSC22D2, TLCD3B, NKAPL, PELI1, PDPN, TEKT5, IQGAP2, ARHGEF10, TMEM71, TTC22, RINL, VSTM2L, SLC25A34, PRL, FAS, ITPR2, ECH1, XIAP, BORA, GNA15, GOT1L1, GSTT2B, IGSF11, GUCA2A, MYLK, PDZK1IP1, TREX2, GCNT1, TPK1, IMPA2, POC1B-GALNT4, DNAJC22, TBC1D2B, MAB21L4, PRKCH, CMAS, CERCAM, RIPOR3, SPRYD4, FZD7, CRYL1, CDX2, C1orf21, RAB42, IFIT3, MEIS3, NCF2, STK10, DGKD, ZNF365, SNAI3, TRIM7, COL14A1, TMTC2, ANKH, GBP6, RASSF10, RAB17, ULK3, MTCL1, RUNX3, UCP3, KCNQ4, PRELID2, ARL17B, FGF19, LATS2, ACY3, PMP22, OSBPL1A, FLRT3, HPCA, HMGCL, STX11, CHAC1, MCU, IL34, FHL1, TRIM35, PALM3, IL16, MEGF6, RBM47, ARHGAP28, TBC1D8, CD38, APOB, PPARGC1A, DYSF, UPK1A, C1orf115, GALNT14, USH1C, NABP1, FMN1, RUSC2, SLAMF9, MPZL2, METRN, TMEM236, TAP1, CLDN2, NID1, GALNS, NR1H4, PROCR, VAMP5, MYL7, CA12, HCLS1, ACE, TSPAN8, GREB1, STXBP6, COL26A1, CHST8, AKR1B10, LRTM2, CRYAB, RASGEF1A, PPP2R3A, ICAM1, SLC10A5, SULT4A1, CDC50B, UGT1A1, ATG9B, LYPD5, PCSK9, TCHH, NLRC3, RRAS2, EPM2A, APOL6, BMP3, GJB4, TMEM171, LMO7, TERB1, PIDD1, BICD1, GTPBP8, TGFBR2, PLAC8, AIF1L, TSPAN12, FAM9C, PEAR1, RBPJ, CLIC4, TMEM150B, GTSE1, CLCF1, ATG16L2, NFKBIE, ALOX5, TRIM31, TMEM140, ACSL1, GJB2, GLS2, WSB1, OSR2, BATF2, ZSCAN2, PARP8, PRODH, C1S, KLHL13, TLNRD1, KIF12, HIC1, IL33R, OTOG, LAMC3, IL17RE, NOX1, TTC7A, ICA1, VCAM1, LIPG, IL22RA1, ANGPTL2, PIM3, NRIP2, RHOF, OSBPL6, ITGB4, CKB, ADGRL3, IL15, TMT1B, PPARD, HSD17B14, PFKFB2, PNPLA7, FGFR4, ERGIC1, FGD3, PDE2A, HYKK, PPP1R14A, GLP1R, AHRR, KIAA1755, RNF128, CYSRT1, DPP6, ERRFI1, NOTCH1, CALHM5, CIMAP1C, EHD2, PAX8, MYO7B, PAOX, ANO1, PHF11, LOXL4, TGFB3, LIMA1, SCN2B, SLC35F1, AGMO, PTGS1, AGRN, ADM2, ADA, MST1R, GKN1, HEPH, PCBD1, NR1I2, ATP11A, SMPDL3B, C4BPA, SEL1L3, STAMBPL1, HSF2BP, WARS1, TMEM268, DRD3, KDM3B, VEGFD, RILPL1, EPCIP, LAT2, CASP12, SGK2, EHD1, SLCO2A1, RAD51B, SLC40A1, FLNC, ENTREP1, ADGRF1, EPHX2, TIFA, ZFPM1, SACS, HSD17B13, PROM1, RBPMS, SYBU, GNAT2, ZFP92, CCDC89, PAG1, BSN, SLC43A3, HMCN2, GSTP1, DEPP1, CFB, ARHGAP27, ARHGEF26, PRELP, SULF2, S100A14, NECTIN3, GJB1, RNASEL, VSIG1, ACP3, CLIC3, SEC24A, CXCL16, SERPINB8, MAF, NFATC1, SORBS2, TNFAIP2, GPR17, AHDC1, CGREF1, SMIM15, ITM2A, SYDE1, TM4SF4, DNM3, IFIT2, SLC26A1, WDFY4, GPR15LG, PIP4K2A, IL17RB, ANKS4B, KCNQ5, BSG, CNGA3, RASA3, PGAP6, SULT1B1, PTPRB, PTGES, BCO1, FCGRT, DRC1, TNFSF14, SEMA4G, ACSS2, RFLNB, MPP1, OXCT1, RGS3, SUOX, MYO1C, ST6GALNAC3, KRT18, LPO, GPR146, MPDZ, RASGRP3, CA13, AMN, MTMR7, B4GALNT2, LPAR5, TLDC2, SLC22A3, KLK6, SCN3B, KLRG2, S100A10, TNIP3, EPPK1, ROBO3, MYO1A, EGFL6, ASCL2, LPAR1, C1RL, PLOD2, SYTL2, CDRT4, CNTFR, ITIH5, KCNF1, NME4, CDC42EP1, GPR55, CASP1, PLTP, HRH1, SYT16, GFER, MB, ALPP, ARHGEF40, ST3GAL2, SEMA6B, CLMP, CA2, TSPAN33, POLD4, CACNA2D4, CYP4F2, CCDC9B, C1orf116, COL4A2, CHDH, ELFN2, DUSP9, EIF2S2, PLAC9, NDRG2, CDH16, NEIL2, WNT10A, MST1, LPIN1, KRT1, CYSLTR1, CAMK1, UGDH, PABPC1L, VDAC2, VPREB1, CUBN, IL18R1, GPX2, DCDC2, STARD10, OAS1, ENG, SHANK2, CASTOR1, CCN4, FAM111A, PLAT, TLR3, NXNL2, SIGLEC15, GRIN1, SHF, SLFN5, OXCT2, IRF5, RAB11FIP5, ABAT, TMEM200B, HPCAL4, CYP2S1, SAMD9L, ASPNAT, PLCXD2, MICAL1, ATG3, CRIM1, RIDA, LACTB, SLC39A4, RASGRF2, MGAM, LHX9, KIRREL3, JAG2, AFAP1, EPHA4, FAM177A1, GPRIN3, ITGAM, SPZ1, ADGRA2, NAT8, POC1B, C6orf132, HEXB, ABCB9, KBTBD11, SLC30A1, CCNG1, ARHGAP42, WFS1, TMEM92, GUSB, ABCA4, TNS4, BCL11B, TTYH2, DGLUCY, ATP8B1, RNF39, GJB5, ACOX2, IL18RAP, TNFRSF21, PCGF5, MBP, KRT36, LRG1, ARHGAP29, TIGIT, PLCL2, DECR1, ALDH1A1, MVP, SLC16A6, CBLN3, ARHGEF1, TGM2, SPPL2A, NBEAL2, SPATA20, PTER, MLKL, ZAN, SLPI, TMEM54, DIAPH3, C3orf52, FGF11, FOXD2, TUBA8, MINDY3, PRUNE2, GARIN1A, CHST4, EFNA3, HYAL1, PIERCE1, ROS1, GATA6, ETHE1, TSPAN15, RNF181, PPEF1, GLUD2, TXN, B4GALNT1, GOLT1A, AQP9, MMP7, PLEKHA6, DHCR24, ENTPD8, ARRB1, COL4A1, MORC4, ZBTB20, GNGT2, SACK1E, ABI3, ST6GALNAC2, ADAMTSL5, MMP24, ST6GALNAC4, MAOA, MYL12B, FLACC1, BRICD5, MEP1B, ADGRL2, NLRC4, SERPINB2, UNC13A, PDLIM5, HR, MAB21L3, TBKBP1, S100A8, GATA3, MAGI1, TLCD2, ALYREF, STK32C, PARD6B, PHOSPHO1, RGS12, MB21D2, S100A16, CNN2, TMEM150A, UBA7, CLEC2D, LHX6, HORMAD2, SLFN11, HRCT1, CES2, SCN8A, FAM124A, HIF3A, CCSER1, ALDOA, KCNK2, KPNA2, SLC29A1, SPOP, NPC1L1, PAPSS2, SESN2, LTBP2, RASA2, TM4SF20, PLEK2, ADK, ACSL5, CYTIP, PLEKHF1, NINL, SLC25A43, SOX9, TMEM174, KLK10, MTSS1, PDE4C, GATM, P2RY6, NRIP3, NCS1, PEPD, SMIM24, MYOM3, C1orf146, MTM1, NEIL3, ONECUT1, TMEM72, VGF, RIPOR2, DUSP8, SMIM3, SLC5A5, TMEM37, MYO18A, CCDC88B, ZNF750, DAPK1, DHH, MS4A10, CLRN3, LYVE1, SULT2B1, LONRF3, CDHR1, RPS6KL1, CKMT1B, MEIS2, TMEM253, GRAP, SYNE1, FCHSD2, LEFTY1, ATRN, CAPN13, PEAK1, LIAT1, AXIN2, CELF2, KLF18, CRYBG2, SYNM, XYLB, RHPN2, PALMD, RNF224, SOWAHA, ZFP57, PLPBP, TM4SF5, ARHGAP18, TM6SF2, LRRC66, OTUD1, ECT2, SPATA6, CCN1, PHF19, FNDC7, KIRREL1, AMBP, NBL1, CCND2, ARSI, FAM25A, LRRC31, PTPRD, GFI1B, ZBTB32, LMCD1, RBM20, CEP112, MKRN2OS, DCBLD1, H6PD, DUOX2, RMP64, SLF2, SVOP, MYRF, SLC4A4, VGLL3, GPR37L1, PTPRH, CDS1, ARHGEF9, SH3KBP1, GPR176, CNTNAP1, CIDEA, PKIA, PKHD1, CROCC2, DNAAF9, HSD3B2, TJP1, LURAP1L, TRPM6, CTNNAL1, CMBL, CNNM1, NADK2, TNFRSF18, SLC7A9, ADAM8, ACSM3, THSD4, SCML4, GLIS2, CDC42EP2, CARD10, ADGRG7, NQO1, MOSPD2, TMSB10, GNB1L, ATP2A1, EPS8L3, GIPC2, IQGAP3, EIF1AY, HNF4A, OSBPL5, ABHD18, CDK6, SEPHS2, SLC17A4, NIBAN1, SYT6, SLC25A48, CTDSPL, UBXN11, GPR39, CATSPER4, FHL2, PLXDC2, FGFR3, TMEM125, TINAG, TCF24, CD200R1L, ERICH5, ETV4, ERFE, SH2D4A, RND1, EFEMP1, SEC16B, SERPINB9, TRIM47, OR8B12, MAP3K21, TRIM40, MRC1, MTUS1
Column: jci-135-184115-s239.xlsx-Fig_4C-Unnamed_6

Genes (98): B3GALT2, SLC27A2, CYP2D6, C8orf58, BTNL9, DPYD, GCG, TSPAN33, RIMBP2, PBLD, INSM1, BMF, SLC18A1, MEIS3, NEXMIF, PDE8B, CEP112, AQP8, SSTR5, CHGB, NEUROD1, TERT, VNN1, SLC6A19, CES2, CYP2W1, CLEC2D, SLC16A9, ASXL3, SCML2, WIF1, RFX6, ADH1A, HOGA1, PYROXD2, TLCD2, HMGCS2, MYT1, RGS16, CCL20, TPH1, B3GNT6, NCOA7, PKIB, UNC93A, GBP2, PIM3, TRIM46, ADCY8, GPR119, SGK1, LMX1A, NTS, CES1, GAL3ST2, PADI2, KPNA2, CCR9, DNAH7, PRLR, TTN, CLEC9A, CHGA, PKD2L2, GREB1L, LGR5, CERKL, PYY, EFNA3, SI, GSDMA, AADAC, ASCL2, AGMO, DIO1, PNPO, TMEM116, ADAMTSL5, FGF12, MARCHF4, UGT8, ABCA6, SULT1C2, HSD17B14, SLC25A29, ZNF239, CACNB1, CD1D, CABCOCO1, FEV, CXCL13, HLA-DOA, SLC6A4, RPGRIP1, EPB41L4A, FAR2, NR2E3, BTLA
Column: jci-135-184115-s239.xlsx-Fig_4C-Unnamed_7

Genes (664): UPK3B, C2orf66, TSPOAP1, FGGY, GOLGA6L6, HOXD9, RUBCNL, EPHB2, HS3ST4, SOX1, PAX7, ANXA8L1, ENPP5, L1CAM, RUNDC3A, RRM2, ZNF69, HOXA5, CYP2C9, CDH16, ART3, SLC5A8, PGC, TAS2R4, L1TD1, ARID3A, DNAAF11, KRTAP3-2, KLK14, KRT6A, PDIA2, SLC45A2, BTBD16, CPA6, FREM2, SLC12A2, IGF2BP2, COLGALT2, NTRK2, FRMPD1, SNTN, KRTAP3-3, WNK2, ITLN2, LCN15, SPTBN5, DIO3, CDK18, IYD, ANKFN1, CREG2, RETNLB, GLYATL1, FGG, CXCL3, XKR7, KRT5, ENPP3, PLEKHG7, GNG13, DACH1, PSTPIP2, ONECUT3, PCDHA1, ZNF697, PADI1, UPK1B, CYP4F3, LEMD1, ZMYND8, KCNN4, NEBL, ACTL8, CACNA1E, C2CD4A, PLCB4, TOX3, NODAL, KIF25, EDA, CELSR3, KRT6B, SLC22A3, CPLX2, ASB12, S100A2, CAB39L, KCNK17, KRT37, HOXB8, CPSF4L, PIWIL2, APOLD1, NHLRC3, RIMBP2, BCL11A, RAD51AP2, HR, PROSER1, FZD9, SOAT2, FGFR4, CYP3A7, SLC38A3, ARSD, CFAP70, TTC29, SPRY2, SHH, CST1, GRPR, ATP11A, FGA, REG3A, AMACR, KREMEN1, TTR, RNF182, IGFBP2, RP1, TRPM3, PKHD1, AJM1, ARHGEF19, SKAP1, REN, CRIPTO3, TRIM2, NPTX2, MYO3B, NUDT4, CCL25, PLXNB3, UPK2, SP5, F11, HOXD13, KRTAP5-4, PGGHG, KLHL13, SYCP2, DIPK1C, APOH, GRIN2B, ZKSCAN1, DDO, TBX4, ZNF703, TTLL2, CLDN10, BEST3, JUN, AIRE, KRT35, ODAM, GABRA4, CCDC183, SESN1, PROM1, NKD1, PCCA, NFE2, CRIPTO, F10, CCDC33, AADAC, SFTPC, RBP1, WDR97, KCNH8, SERPIND1, LRP2, EPCIP, BAAT, SLC38A11, PLXNB1, NWD1, CLDN2, KRTAP5-5, CTNNA2, TRMT9B, SMN1, HOXA7, SLC14A1, PRSS33, TNFRSF6B, CACNA1D, AXIN2, GJC3, GABRB1, PRB2, SH3YL1, B3GALT2, RASGRF1, SLC5A1, LPO, HRG, DHRS2, FGF3, SLC25A21, PKD1L3, RIPPLY1, DISP3, TBXAS1, FOXA2, LCN12, PRMT8, SEC16B, FOLR1, MIPOL1, PLA2G4E, LRRTM1, ANXA8, AKNAD1, MYH16, WFDC10B, CSMD3, INHBB, PLEKHB1, SBSPON, DACT2, GATM, HEPHL1, TNFRSF11B, PPP2R2C, CDK5R2, DMTN, BAMBI, OVGP1, RGR, BMP4, RAET1L, GPC4, RNF43, CYP2W1, HOXB6, ETS2, PCDHGB2, EDN1, NPAS2, PTCH1, CRB2, NR4A1, CDH22, PCP2, MUCL1, HOXB3, LHFPL7, ANXA9, GPR37, PERP, SLC2A2, COL9A1, FAM169A, SLITRK6, PRSS1, UMODL1, PTF1A, NEK5, FAM221B, CPB2, ZNF577, LY6D, DHRS12, FUT5, MAGEA6, KRT74, CCDC148, KLF5, HORMAD1, CEL, CLDN18, MROH7, DAB1, CYP4B1, CLEC2A, KRT40, SOX9, ASIC4, TSEN2, NOD2, CA6, CAPS2, MAGEA12, ZNRF3, IGFL1, SLC7A11, DKK1, APOA2, GJC2, BFSP1, GCNT1, ADGRF3, ABCA13, COL9A3, TMED6, PTCHD4, CCDC122, TMPRSS3, SERPINB2, SULT1E1, GDF15, F7, SP9, HSD17B3, ROBO2, EVPL, DLX3, IL17C, FYB2, TCN1, ASGR1, MSX2, IL23A, GDPD5, MCMDC2, GP2, RPTN, KCNMB4, IGF2, OTOF, SPMIP10, HOXA9, SLC25A27, SPIN3, VSIG8, MME, SERPINA3, CATSPERQ, SOX4, AKAP4, PSORS1C2, IL17RD, C6orf15, CPN1, CCDC198, ZNF503, OPRD1, LY6G6C, PLEKHS1, TMPRSS5, FGFRL1, ATG9B, CYP2D6, SPRR2D, AMOT, SNTB1, EDA2R, CD300LD, CER1, DSG1, SH3TC2, CTSV, DEPDC7, NR1I2, NMNAT3, TMC7, CLCN4, SHF, PMFBP1, HTR3C, SPRR3, SLC9A4, TMEM150C, OR2T10, SPRR1A, OTC, ALDOB, VSNL1, C1orf105, SH3BP4, NEK10, HSD3B1, MTTP, SOX6, IFITM5, PCDH19, SLC38A8, ADH4, HUNK, FGF19, OR2A4, SIGLEC15, ABO, DSG3, SLC16A11, NCOA7, GBX2, GYG2, ANKRD24, TOB1, HPN, SLC18A1, NCMAP, DRD2, KLK6, MYBPHL, ENGASE, SMOX, SPATA6L, GCM1, FHDC1, CST4, TMEM132C, WIF1, KLK12, AVIL, TRPM8, REG1B, NAT16, ATF7IP2, CBX4, NOTUM, ZNF280C, SLC6A6, IER3, FAIM2, SRCIN1, MNX1, KRTAP5-2, C19orf18, GPRC5A, KRT12, PLA2G4D, CIMIP2C, SOX8, KRT38, KRT16, GJB1, MMEL1, FSTL4, AMY2B, GALNT4, OR7D2, NBEAL2, SERPINB3, SPRR2E, CPA2, REP15, CPA4, CEACAM19, KCNH6, SLC6A14, CPB1, FGB, SV2C, PTH2R, PPBP, WNT7A, GABRE, FZD10, HOXA6, KLK13, TCF7, SHROOM2, PALD1, EPHB1, NEK3, MYO10, ALDH3A1, ANKK1, SHANK2, SPRR2A, APOC3, TESC, MFHAS1, PCDHB8, CLCA1, CBY2, TMTC4, NKAIN2, SMOC1, GPR155, GTF2IRD1, MPV17L, TREH, HOXB5, SATB1, PRSS50, DKK4, LRRC2, GC, RASA1, CALN1, PCSK4, PIWIL1, ZNF556, GPCPD1, CD46, SHISA9, CNTN3, SAXO5, C2CD4D, PSD2, KRT32, ABCA12, PCDHB14, TDRD1, NKD2, GPR83, CHRM3, STRA6, COL2A1, CEMIP, SEC14L4, CYP4F2, CYP39A1, SLC25A47, SLC26A9, CHRNB2, ASB4, ATP9A, PLSCR2, MLXIPL, KRT23, GPX2, TSPEAR, SERPINA1, LARGE2, WFS1, HOXA2, PROX1, ERICH4, CLDN15, SPRR1B, COL11A2, EPHB3, C17orf78, HOXB9, TGFBI, HPX, MUC6, SH2D6, AMDHD1, SERPINA11, GABRP, FGF20, PHYHIPL, TRAF5, PPM1H, AGBL2, PHLDA1, LMOD3, CACHD1, PACRG, CPS1, RHOBTB3, PCDHGA7, CHDH, MELTF, WNT6, ZBTB18, RNF44, ZDHHC2, MYT1, APOB, SMPX, LY6G6F, HMGA2, SLC2A1, MGAT5, ABCC2, PCDHB9, PILRB, KRT6C, AKR1C4, OXGR1, CHST4, PLK5, AMELX, ERBB3, FREM1, HOXD11, CALCB, S100A1, KLHL32, F2, AMY2A, A2ML1, KRT75, CCDC60, KLK3, PCK1, CYP17A1, RNF128, CRP, OBP2B, GOLGA6L1, PCDHGB5, DNAH10, ZNF750, GMPR, VENTX, SERPINF2, IL17F, WNK4, SOX2, NLRP6, LIF, EDAR, SERPINA4, HES1, MAGEA3, ACMSD, HOXD10, HS3ST5, IRX5, IGF2BP1, B4GALT6, ALB, ISM2, PKP1, EFNA3, SULT4A1, SLC2A12, APCDD1, LIPC, PABPC1L, FOXQ1, SMOC2, PDX1, CA7, ASAH2B, SLC13A3, RLBP1, PSAPL1, RP1L1, NAALADL2, NTS, SERPINA10, ST18, PGAP1, DAZ1, MYH7B, SSUH2, LGR5, KRT83, CYP2D7, CXXC4, LYZ, SYNPR, DEFA6, UROC1, KRT39, TMEM71, XPNPEP2, UNC5CL, RNF157, NCKAP5, KRT17, SOX14, MYRIP, FGF18, KRTAP5-1, ZDHHC9, GPRC6A, DEFA5, BTN1A1, HSF4, C6orf163, DNAH12, CEP72, CAPN6, UGT2B7
Column: jci-135-184115-s239.xlsx-Table_3_Suppl_Fig_16-Genes_down-regulated_in_SOX9_low_tumors_744_genes

Paper: PMC12126244 (part 2 of 2)
